Source: Rummagene, which extracts columns of genes from supplementary tables. Genes are given as human symbols even where the study used another organism, and not in the table's order.

Genes (5): CD34 CXCR2 IL6 SOCS3 VEGFA
Column: BMRI2014-251479.nxml--Protein
Caption: was detected only in 5/51 (9.80%) and 7/51 (13.21%) of the examined cases, respectively (**Table 4**)  IL6, IL8, CXCR2. and VEGF immunostaining resultsIL6IL8CXCR2SOCS-3Tyrosine p-STAT-3VEGF

Genes (5): CXCL8 CXCR2 IL6 SOCS3 VEGFA
Column: BMRI2014-251479.nxml--Immunohistochemical_staining_H-score
Caption: was detected only in 5/51 (9.80%) and 7/51 (13.21%) of the examined cases, respectively (**Table 4**)  IL6, IL8, CXCR2. and VEGF immunostaining resultsIL6IL8CXCR2SOCS-3Tyrosine p-STAT-3VEGF

Paper: PMC4026921
